Gene lists read by software from the paper's tables and supplementary files (Rummagene). Names were converted to human gene symbols, whatever the organism studied; row order is not kept.

Genes (1165): APOBEC3D, OLA1, FIP1L1, S100PBP, MGAT2, IREB2, RO60, VDAC1, VAMP1, COPB2, SAT1, SNX14, AKAP9, SRA1, MRPL32, ARPP19, C11orf68, TNRC6A, DMTF1, HSD17B4, EMC2, PIM1, RYK, COMMD8, ZNF195, FSAF1, ESYT2, SEC16A, VPS25, ANKRD36B, GIMAP4, NONO, EIF2S1, UBE2V2, DNAJC2, COA5, TMEM9B, PCID2, SNRNP27, IKZF5, ZNF808, VEZT, ZFAND1, POGLUT1, CHTOP, PTGES3, PURA, GOLPH3, MCTS1, PMPCB, EID1, TASOR2, TMPO, KLF16, PPWD1, PSMD10, BTN3A1, ACAA2, PROSER1, YTHDF2, ARL17A, CD37, ATP5PF, HIF1AN, TOPBP1, RCHY1, ELP1, MRFAP1L1, HNRNPA2B1, RAB9A, EIF4E2, GIMAP6, DENND2D, ADH5, SNRNP40, HERC1, ZFP90, PSMC6, ETNK1, UBP1, HTATSF1, ADSL, RC3H2, CEBPZ, STX2, DNAJC7, ZNF740, ZC3H7A, RMDN1, SRI, CD48, HDDC2, ABCE1, ATP2B4, CASP3, GLA, DHX36, GATAD1, PRDM1, NUP107, CCT3, CYBA, USP47, SPCS2, SNX1, PHKB, AZI2, HMGN2, SESN1, RWDD3, MICU2, TMX3, PYGO2, BTN3A3, CNOT1, ZBTB38, DDX46, CRKL, NXPE3, METTL3, PTP4A2, TAF1, ANP32E, BCCIP, RFX5, ADORA2A, CLTA, ZNF512, AMZ2, MRPS5, ARAP2, ADIPOR2, ANKRD10, IVD, TMEM230, ZNF302, ATP1A1, COG4, RHEB, ANXA4, COPS5, IKZF3, ADK, RMC1, PIM3, TIPE2, CPT1A, RBBP7, SBDS, CARD19, EXOSC3, MTFR1, ANGEL2, PPIP5K2, H2AC6, THYN1, DCAF7, TCERG1, NKTR, VBP1, DPM1, FAM133B, PYROXD1, SMC4, YIPF5, XPOT, CDKN1B, AURKAIP1, ITGB3BP, CDC16, RNF145, SACM1L, SP140L, SLFN12L, SMC3, ZNF75A, TMX1, ANAPC5, STARD7, NME6, ZNF146, HSPA4, ZBTB11, CZIB, PPP1R7, ABRACL, LRPPRC, ICE2, YLPM1, TMEM35B, MAGOH, TMEM60, DCAF12, PPA1, LRCH3, ATP5F1C, COG5, TBPL1, SRP72, DDHD2, ANKRA2, EIF5B, CUL1, DNM1L, WASHC3, OSBPL3, DNAJA2, GIMAP7, PEX2, API5, KCNA3, PPP3CB, LETMD1, FADD, ZC3H15, TFDP1, HLA-B, REV1, AP5M1, SRP9, OGT, SUGP2, AP3M1, LPXN, SKIC3, CRLS1, SSBP1, NIPSNAP2, ANKRD12, KDM6A, UHRF2, ERMARD, FXR1, RNF5, SYNRG, NEMF, GOSR2, ZCCHC8, GTF2H2, SUMO1, SDAD1, AP2B1, TES, C11orf58, EDEM1, EVA1B, RNASEK, EFTUD2, SLC66A3, DPY30, STK17A, ALDH9A1, VPS37A, SNRPB2, PPP1CC, ECPAS, SDHC, MPHOSPH9, THAP12, ADD3, TWF1, INIP, DAP3, POLR1H, DHX15, YTHDC2, GNL3, ASB8, TFCP2, PBRM1, PCNX4, CALM2, MED6, DDX18, SPCS3, ERH, GPR15, MOAP1, CCNT2, SON, NDUFA8, SRP14, DNAJC21, LTAP1, FBXO3, MALT1, CCDC66, PSMC2, CTR9, LSM5, ELOC, DNAJB14, SRP54, FRYL, BRD8, PDCD2, PEX19, TMED2, AMY2B, COPS2, TARDBP, HMGN3, SOS1, TM2D3, NTAN1, VPS35, GANC, NOAZFP, SNX20, BIRC6, DOK1, ORMDL2, ANXA1, EMG1, IDI1, CCT4, GLO1, FBXO33, INTS14, TMT1A, ARL5A, HUS1, ZFR, NUP160, PPA2, STK38, TGFB1, ZNF397, BAZ1B, POLR3E, ATP5PB, ARL6IP5, TM2D1, MAT2B, VPS36, TAF1D, NFKBIE, IGBP1, ESD, OCIAD1, INAFM1, RAP1GDS1, PNISR, NIT1, RNF4, CCT6A, CEP57, PSMA5, PARP15, ERCC3, HMG20A, MRPL42, TRAPPC11, GRSF1, XRCC6, UBE3C, RBL2, PSMG2, SAMM50, MAT2A, TRAF3IP3, ZBTB35, HSP90B1, CISH, ZNF217, RPS6KB1, PRDM2, TVP23B, COQ6, RRM2, EMB, EIF2B1, SPRYD3, TCEA1, ZNF600, STK26, MICA, HDAC9, RBM28, EIF4E, THOC7, DOP1A, STMN1, ZBTB44, RAB6A, HNRNPF, PLPBP, BTF3L4, DLD, TRAT1, ACYP1, SET, AP4B1, SEC62, RPAIN, CFAP298, CAPN7, TMEM131, SMIM26, TDG, YME1L1, HNRNPU, PHF23, TNFAIP8, HNRNPUL2, CUL4A, RELCH, SMARCA5, DNAJC10, PITPNB, GCLC, CLIP4, TMEM80, RBM26, ZFAND6, CCZ1, MATR3, CHMP4B, SNX2, USP16, NAA38, THOC1, EIF4G2, MS4A14, SPART, NSA2, MRPL3, MYCBP2, YWHAG, GLS, POLR2B, FYTTD1, CEP95, PSMA1, SCFD1, NUP88, TASOR, PPIL3, CLPX, UNC50, SDHAF2, ERAP2, FKBP3, G3BP2, LLPH, VPS9D1, ZNF83, WBP11, ENOSF1, DR1, KCTD5, ZCCHC10, MFN1, TTC3, INPP5B, P2RY10, SH3BGRL3, ZRANB2, ATXN7L3B, AHSA1, FOLR3, CBX3, RSL1D1, MMP24OS, UBE2V1, USO1, TXK, DLG1, CSNK2A1, EML4, NDUFA12, BRK1, TSPAN3, GNPAT, IDH1, OSTM1, RNASEH2B, SRP19, STMP1, CLK4, RBBP4, MAN2A1, ZNF207, MCOLN1, C14orf119, TNPO1, ZNF638, TIMM23, ATM, GSPT1, DCTD, ZNF706, METTL5, ERCC5, CAPRIN1, NDUFS1, ATP5PO, PSMD11, SLF2, FNTA, WDR37, PABIR2, VPS29, HDHD2, CCT5, MLEC, CAND1, SPCS1, TMEM273, TFRC, UBE2K, GORASP2, CCDC174, VDAC3, BUD31, VHL, KTN1, PSMD1, AHNAK, PRPF3, POLR2K, EXOC5, CHORDC1, NDUFV2, LAIR1, TUBA4A, CSNK2A2, SUCLG1, RABAC1, C1D, TXNDC9, SIPA1, IMMT, ANAPC16, PNP, ERAP1, NDUFB5, BRD7, PPP4R3B, LNPEP, PTAR1, RECQL, SKIC8, TRAPPC3, LRRC37A2, PDCD10, ATP6V0C, GTF2H1, YIPF4, HIKESHI, DELE1, CANX, PSMB1, CRYZ, EXOSC10, YWHAB, MRPS23, NUP42, FRA10AC1, ANKZF1, BFAR, SUPT7L, WRAP73, PRPF39, SIKE1, MRPS28, BTF3, NUCKS1, CTNNB1, MED4, COX20, ANKRD49, CIAO1, NNT, PCMT1, PTCD3, CBLL1, METTL17, HELZ, KHDC4, CNOT9, UBAC2, TNFAIP3, LMAN1, CLDND1, SELENOT, COPZ1, CCT8, OPA1, RCN2, PCM1, KDELR2, GLG1, SMIM15, MPC1, KHDRBS1, ST3GAL5, SAR1A, MRE11, KIAA1191, MTO1, TMEM243, TMEM87A, CWC15, CCAR1, UFM1, SELENOK, SCAF4, NCOR1, CERKL, GMFB, NSUN2, HADHA, OSGEP, SRSF11, CCDC93, TMEM183A, GOLGA8Q, ECI2, MDFIC, HSPA1B, RNF6, PGRMC2, HARS2, RER1, GSAP, ARGLU1, METTL13, IPO5, PRPF38B, ARHGEF6, UBA2, IER3, WDR75, CYB5B, STARD5, RBIS, SLC25A36, SNRPE, TMEM14C, PRKD3, IPO7, PPCS, CNIH1, SEPHS2, CCNG1, IQCB1, RBBP6, MRPL53, DRAM2, TRIM44, TTC14, NIPA2, PIGH, RTRAF, WDR82, SPATA13, SEC31A, SKP1, VPS13A, AIDA, HBS1L, PTPN22, FUBP1, CLINT1, RRP36, GOLT1B, IER3IP1, MAP3K4, SMG1, ENTPD4, MRPL18, PPP1R2, GADD45B, CSTB, CNIH4, DDX47, ACADM, RAB1A, ACP1, EIF2A, ELP3, PLRG1, AIMP1, CCDC82, RPS27L, ATP2A2, CALM1, ATP8A1, UTP6, MRPS33, EPRS1, GPR171, CNOT2, CTSC, USP24, UBE2D2, CNOT7, RBMX, TBC1D5, ATP5MK, ZNF431, SERTAD2, U2SURP, ITGA4, CTDSPL2, CLTB, TIA1, OFD1, HSD17B7, COX15, CMTR2, C5orf15, LYPLAL1, SFT2D1, IFT25, G3BP1, ASF1A, TRIM4, ACLY, SREK1, SRP68, FNBP4, PSMA3, LONP2, RNF31, MRPS21, LIPA, USP33, UQCRC2, RNF125, CCR2, BBS2, PHAX, RRAGA, SLC25A11, C1orf174, ZBED5, ELMO2, DENND4C, PET100, SMC5, EIF3M, NAE1, GPR174, NAA20, SERBP1, GBP3, DDAH2, KLHDC2, PHF10, PPHLN1, RARS1, HENMT1, SH3BGRL, ARL17B, EIF2S3, MON2, ITGAE, STT3B, DDX1, KANSL2, PCNP, TTC17, SUMO2, RTCA, TTC9C, ZNF721, SECISBP2, TFAM, SS18, THUMPD3, ALDH3A2, ACTL6A, EIF2S2, NCBP2, USP7, HDAC2, YWHAZ, FASTKD1, SS18L2, IWS1, HSPH1, COX7A2L, MRPS18B, CCZ1B, UHMK1, MRPL16, MPHOSPH6, GTF2A2, ZNF737, PDP1, STT3A, BRD10, NEK9, ZNF655, CENPK, GDI2, PRDX5, CS, TUT4, SNX3, LARP7, PRR33, MFF, BCAP29, RPE, CD47, NPIPB4, EIF3A, PDCD6IP, INTS10, HARS1, NLRC4, KCNE3, ERGIC2, IARS1, FAM3C, ORC4, PPID, RETREG3, EXOSC1, BPTF, UBE2L3, CD180, RAB12, UBE3A, SYNCRIP, POLI, MTCH2, SERTAD3, ZNG1A, BTAF1, DDX55, ERCC6L2, HIF1A, MPHOSPH8, UTP3, TM7SF3, SMU1, MCM3, RBM6, LDHA, ZMYND11, SLIRP, NIFK, HNRNPR, SRSF9, H2AZ2, CHCHD7, POP4, HIGD1A, RNPC3, CWC25, CAMLG, BMI1, MTREX, KMT2A, HNRNPD, SLFN11, DIS3L, XPO7, H2AC19, SF3A3, OGFOD1, PDXDC1, CSDE1, NBPF12, ZNF101, ZDHHC20, SCP2, C3AR1, NAA16, MITD1, GPR65, HSPD1, TSN, TMED5, SSR3, ATG12, CASP2, CGGBP1, SEC63, TPRKB, TRMT13, SMIM30, RBM12, PTPN2, ATP13A3, VPS45, EIF3E, BLTP2, ZBTB14, NPIPB5, SUGT1, ZNF787, CDC27, ILK, DDHD1, TMED4, NHLRC3, TMX2, FHIP1B, LINS1, PNRC2, TRPM7, SMC1A, TMEM248, SSB, PDS5A, ZNF224, ADSS2, NCK1, CASP10, SLFN5, NOL8, ZNF121, ACTR8, COPG1, ZNF561, PPIG, GON4L, PPIA, RPL7L1, STARD4, GOLM1, PTDSS1, PRKAA1, NUP85, EDRF1, ASNSD1, CBFB, SLC11A2, XPO1, EMC7, EIF3J, MICOS10, DHX9, VAMP7, MED17, IARS2, ANAPC4, NFKB2, UBE2E1, CX3CR1, ZC3H13, ST13, CCNC, DNAJC8, GADD45G, CD164, EFR3A, UGP2, NFS1, SNAPC3, CLNS1A, ZBTB1, CDC42SE2, CPSF6, ZNF780A, RSL24D1, RNF146, SNAPIN, PEX1, MTIF3, UBQLN1, FASLG, ETF1, PA2G4, LARS1, ZDHHC6, TTC13, UTRN, MDH1, SMIM7, HAUS3, TRIM52, UBLCP1, RNFT1, ING4, FCF1, C1orf52, MRPS6, SETD3, SLC4A7, NDUFC1, TMCO1, SLC30A5, POP5, REPS1, PDHB, LRRC37B, ECHDC1, RPF1, HERC4, SPIDR, DIDO1, ACAD8, TAF9, CSTF3, DDB1, TAF15, HMGN4, CCDC90B, KRIT1, ELP2, SEC11A, BTBD19, GLUD1, TIMM17A, CYP4V2, PRP4K, UBA6, ACTR1A, FKBP8, ZNG1B, TENT2, SMARCA2, GIMAP5, ATP5F1A, HEATR3, ATR, ACSL5, CNTRL, ORMDL1, CCT2, FCER1A, COMMD3, USP34, COA3, MFSD6, FAM13B, HNRNPDL, ARL6IP1, ADHFE1, SLC35A1, PARP6, VPS13C, LSG1, POGZ, ISG20, HDAC1, PTGR3, SNRPG, BIRC3, NOMO2, SRSF10, GART, MTRR, TMEM126A, DDX42, OSTC, NOL11, PSMD7, MRPS25, COX16, DCTN5, CCDC14, MYSM1, NCOA5, HSPA8, CNOT11, LUC7L3, GIMAP8, EIF2B5, RAN, TIAL1, CYP2R1, CLEC2D, OTUD4, TMEM50B, MICB, CLP1, GIMAP1, ODF2L, MED11, DARS1, TIMMDC1, ALG13, PRPSAP1, PAXBP1, ARL14EP, NAA50, DDX23, HINFP, UBE2G2, WDR11, CCR5, NUCB2, VPS26A, NSMCE4A, DDX21, S1PR1, PCMTD2, PIK3R1, ARL2BP, THOC2, SERPINB9, POMP, BTN3A2, KAT2B, MRPL33, ARCN1, ZNF780B, DCK, ZNF664, GHITM, NARS1, RNF34, CEP104, TMEM181, TXNL1, H2AC18, CD84, HPS3, PCNA, ZNF451, NELFCD, TARBP1, ANAPC7, SRRM1, MEAF6, ACTR10, TOP2B, AFG3L2, FAM168B, ZMYM6, FCRL3, CRBN, RAB5IF, WDR41, GLT8D1, POLG2, SART3, CEPT1, DKC1, RABEP1, MTDH, SLTM, TAMALIN, BTBD1, L3HYPDH, RPA2, TRAM1, RABGGTB, CRYZL1, TPP2, RPS24, SRSF7, KLRC1, LMO4, SUPT16H, RASA2, SMARCE1, CEBPZOS, PLEKHA1, KRR1, KDM1A, PYM1, FBXW7, FAM204A, URI1, RIOK3, RMP64, ALAD
Column: JCMM-25-8271-s002.xlsx-M1-key_module-Brown_module_genes
Caption: most of which were consistent with the above enrichment analyses results (Figure 3B, File **S3**)  File S3  Click here for additional data file

Genes (177): SLC2A1, TRPV2, RGS3, PTPN7, TOGARAM2, FCRL6, KLRC4-KLRK1, ID2, CST7, TTC38, TKTL1, GLCCI1, DSTN, STAT4, SLAMF7, PRR5, EOMES, RAP2A, EBP, NFATC2, RAB29, KIR2DL3, LPCAT1, TSPOAP1, BUB3, KIR2DL1, ERBB2, PLEKHO1, MLC1, SPN, RNF115, MRPL10, SSBP3, TSEN54, PRF1, SAMD3, GAB3, PAXX, RMDN3, VPS26B, CBLB, PRKACB, FGFBP2, GOLGA8N, CTSW, FYN, MCOLN2, IKZF2, REXO2, DTHD1, KLRG1, KLRD1, BHLHE40, PYHIN1, BLMH, POFUT4, CLDND2, METRNL, CD3G, CHST12, TGFBR3, NKG7, DRC2, PTPRA, C12orf75, CD8A, ZNF683, PPP2R5C, NPRL2, ADGRG5, PTGDS, KLRB1, PIP4K2A, ADGRG1, GNG2, GZMH, PRKCQ, PDGFRB, USP28, EML2, GZMA, NMUR1, PRKCH, HOPX, GK5, TPST2, NCAM1, ADA, CLIC3, NLRP3, NCR3, TFDP2, SH2D1A, MATK, ARL4C, TIGIT, SMAD7, KLRC4, TTC16, MIB2, SLFN13, SYTL2, NAA40, PTGER2, CD247, NCALD, LAX1, MXRA7, MYBL1, MACF1, RASSF1, ADRB2, MMP23B, SKAP1, ARVCF, OPTN, SBK1, PLEKHF1, SLC20A1, STK39, NFATC3, CMKLR1, F2R, PAFAH2, GNPTAB, ARHGEF3, CHST2, IL2RB, B3GAT1, CD226, LLGL2, OSBPL5, CEP78, GRINA, NCR1, CD81, IL21R, LGR6, SPON2, SLAMF6, ZNF28, PTPRM, C1orf21, KIR3DL2, CD8B, IL12RB1, GZMB, MAPRE2, PTCH1, SYTL3, PRR5L, SH2D1B, GALNT10, CCND2, KANSL3, ABCB1, YARS1, KLRK1, TBX21, S1PR5, GNLY, PTPN4, YWHAQ, LYAR, KLRC3, KLRF1, CCL4, CD244, PRSS23, GFI1, RFTN1, CD160, CD2, PITPNC1, ITGB1, SYNE1, CCL5
Column: JCMM-25-8271-s002.xlsx-M1-key_module-Magenta_module_genes
Caption: most of which were consistent with the above enrichment analyses results (Figure 3B, File **S3**)  File S3  Click here for additional data file

Genes (1286): GZF1, NCF2, SCYL1, HAL, COXFA4, TAPBP, WIPF2, ZNF595, MRPL11, CEP19, RASSF5, STRN4, TSPAN2, PRKCD, PBXIP1, CALCOCO1, PTMA, MBOAT7, HCK, CEBPD, NDUFS4, ARHGAP27, GK, PLCG2, GRK6, EPS15L1, CSNK1D, IRF2BPL, GMFG, CITED2, RNF103, KDM4B, MT-ND2, RBM7, FLOT1, MAP1LC3A, ABCG1, CD38, WIPF1, WBP2, PRPS1, SPAG9, PTPN6, ABHD2, MRPS15, PLXNC1, SLC9D1, ARID3A, LPAR2, IL1B, H4C8, CHMP2A, ARHGAP9, DRG1, MKRN1, PGGHG, MAP4K4, ATIC, TMUB2, PSPC1, SEMA4B, NAP1L4, PRKX, UQCRH, TRIM25, SLC12A6, OAZ2, NCOA1, TMEM106C, ETFA, ATP6V0D1, PLK3, RAP2B, KCNJ15, TRANK1, GNG10, PBDC1, APOBEC3B, CDC42EP3, CARS2, MARCKSL1, S100A8, DGAT2, CD300A, RWDD1, ANO6, FCHO1, ZFPL1, GGT5, PLAC8, R3HDM4, CLIC1, TFE3, DUSP12, GTF2F1, PDLIM2, YWHAH, UQCRB, RIPOR2, MT-CO1, CYCS, SVIL, BNIP3L, CFAP20, HIP1, NLRP6, TNFRSF10C, ZNF516, OCIAD2, CMTM2, ANXA3, TMEM14B, SPAG7, MTHFS, C1QB, PNRC1, LTBR, RNF19B, ICAM3, USP32, GRK2, PISD, UQCC2, EXTL3, POR, NDUFS5, KARS1, RAB3D, TGIF1, DPF2, UBE2M, SNX5, TIMP2, SLPI, CREM, MALSU1, UBA1, HLA-DQA1, LILRA6, COX17, TNNI2, KIAA0513, RETREG2, MRPS18C, PTGS2, COMMD7, PGLYRP1, RIT1, TALDO1, SRXN1, MYO9B, PCNX1, FCGR2A, CSNK1G2, ARF3, ITM2A, JARID2, NFYC, UBB, RNF144B, SNRK, MVP, LMTK1, UBN1, NDFIP1, FUNDC2, NR1H2, TADA2B, GLIPR2, SLC25A37, SLC25A5, CMC2, DERL2, MRPL27, TECPR2, GNGT2, TPST1, RPS17, CTRL, CTSL, PFKFB3, LILRB3, MRPL20, PELI2, IDS, MX2, IL1R1, CANT1, UQCR10, ADGRE3, GBA1, TMEM208, NSMCE1, TCP11L2, REPS2, RHBDD2, TBC1D22A, BCL2A1, MRPS7, CCL4L1, CREBRF, FYB1, CCNK, SQSTM1, ADGRG3, SIGLEC10, LUC7L, LILRA2, PTAFR, MYH9, ZFP36L2, MT-ND5, ULK1, SIPA1L1, CCR3, SLC19A1, RBM47, ELAPOR1, TMEM120A, PDIA3, YAF2, POLR2G, C16orf54, EIF3K, USP10, SELPLG, SH2D3C, IGF1R, ZNF317, SOCS3, EXOSC9, DCP2, NDUFS2, RAB35, FCGR1A, LTB4R, FRAT1, UBC, ATP1B3, RAB43, TNRC6B, GTF3C6, LIMK2, ACTN4, LSP1, GSN, IRAG1, MNT, INKA2, PABPC1L, CYTH4, ZFP36L1, TMEM140, MTX1, YY1AP1, TOMM7, C1RL, PSD4, ITPK1, AQP9, THOC3, MRPL21, PPP2CA, CYP4F3, ADAM8, BANP, ABHD4, ALPL, TNIP1, MPPE1, WDTC1, EGLN1, STAT5B, RFX2, PADI4, ORAI2, ANP32B, XKR8, PPIE, CBX4, PHKA2, HPCAL1, C4BPA, ABCA1, ISG20L2, MARCKS, CORO1A, NGRN, MYH10, HSPA1A, GATAD2A, PNMA1, FRAT2, ILF2, ROMO1, FAM32A, RARA, FAM174A, UNC119, TMEM127, GLI1, RAB11FIP4, CXCL16, MRPS24, PPIF, PSTPIP1, TKT, FRY, ST3GAL4, GHRL, IL1R2, DYNLL1, RAPGEF2, MED30, COX14, CYREN, RNF167, DIABLO, WDR70, TAF10, REM2, PPP1R12B, TP53I11, RNF139, ZNF414, MARK2, TTLL4, RCN3, UBE2N, CHMP4A, TXN2, BCL6, KDM7A, UNC13D, BAIAP3, GPR27, CTNNBL1, ARHGEF40, RGL2, CAMKK1, ENY2, TARS1, MCTP2, TLE3, TUBA1A, HMGB1, ACP5, ACTN1, NARF, RNASET2, KPNB1, SIRPB2, PFDN4, PPM1F, CCNL1, PTP4A1, ARMCX6, NFIL3, SRGN, THEMIS2, MCL1, PDK4, TACC3, SOD1, CKAP4, FHL3, TXNL4A, CNPY3, ELF2, CSF2RB, APOBEC3A, TLDC2, ANPEP, ELMO1, B4GALT1, CDA, C5AR1, AGER, MAPK3, AGTRAP, SLC15A4, MEGF6, NAXE, FURIN, PGAP2, MAP7D1, AP2M1, SLC16A5, CARHSP1, SMAP2, MEFV, SLC45A4, SEC61B, PTP4A3, RHOG, CEACAM1, SULT1A1, HLA-E, CNTNAP3, RGS14, ZDHHC18, PLB1, LITAF, IAH1, CDKN1C, RNF7, PROK2, ATP5MG, NADK, CAMK1D, INPP5K, KLF7, MT-ND4, SH3KBP1, SP100, RPL22L1, WWC3, CD82, RELB, RGS19, PELI1, TREML2, DHRS12, HEBP2, ARSG, SIRPA, UQCRQ, LRRC25, BID, DDX24, SARNP, ZNF746, PLAGL1, B3GNT5, ETV6, CEACAM3, NBEAL2, SLC16A3, TMEM164, LPAR6, PPP4C, BTG3, UBE2D3, FGD3, ARK2N, IST1, CHSY1, PCBP1, EXOSC8, LAMTOR4, NXF1, DPEP2, WRNIP1, STX5, SRPK1, DOCK4, FLOT2, CDC42EP2, DHRS13, PXN, CAMP, NDUFAB1, CCDC59, MBOAT2, NEDD9, ADAMTSL4, TUBB4B, ZSWIM8, NUP214, RFFL, CCL3L1, DNAJC19, KIAA2013, C9orf78, NQO2, TOB1, TRAPPC2L, SELL, MXD1, ITGAM, NUAK2, PLEK, PSMA7, PGS1, BCL3, DGCR2, C3orf62, S100A6, EIF4A1, CEBPB, CITED4, CPQ, DNAJB12, DENND3, ERN1, ARAP1, HSPA5, BIN3, CDKN2D, NDEL1, CSRNP1, HSH2D, DBNL, ITGA5, NEURL1, SERPINB1, ABHD16A, CMC1, TCP1, ATP6V0B, VMP1, RNF10, KLF6, HLA-C, FFAR2, PYURF, YTHDF3, MAP1S, NDUFB2, AGO2, SECTM1, ITGB1BP1, ITM2B, TRIM8, MPZL1, LRP10, TMEM154, LIMD2, GSTO1, ORM1, GSK3A, NINJ2, GLRX3, PHF21A, EPN1, NCF4, SUSD1, HINT2, TNFSF13B, MGST3, ITPRIP, MAP4K5, OSBPL2, STOM, HECA, SEMA4A, SNRPA1, LIN7A, CEACAM4, CHIC2, ATG16L2, CPEB2, ICAM1, FMNL1, JAK3, YBX1, CDS2, ZFAND3, NFE2, IGFBP7, GLUL, PARK7, PLIN5, NOD2, STK40, NFYA, SLC6A6, IFITM1, NINJ1, ZNHIT3, UBE2E3, CYTIP, AOC2, HAVCR2, RPS6KA1, NDUFAF3, MON1B, UBE2R2, BTN2A1, ARHGAP30, CYSTM1, GMPR2, TCIRG1, BTG2, HLX, CAMTA1, CPPED1, STAT5A, BSG, ZRSR2, VASP, GNB1, ARHGAP25, PLCXD1, GTPBP4, MTFR1L, PBX2, TSC22D2, GPSM3, FAM177A1, C1QA, KAT7, MMP25, RELA, HOXB2, BUD23, AKIRIN2, PLAAT4, GRAMD1A, TNFAIP6, PADI2, MT-ND1, GLT1D1, RAC1, COA4, CXCR1, NDE1, SLC9A8, SORL1, RBM23, SLC25A20, POLR2J, PARL, CTDSP2, TSC22D3, NGDN, TM2D2, ZNF467, ZNF687, GDPD3, FAM53C, SH2B2, G6PD, H1-2, CCDC91, MID1IP1, PITHD1, SUPV3L1, B3GNT8, TMEM167B, LRG1, MAP3K11, DCAF11, LMNB1, CACUL1, TMSB10, VSIR, CCNJL, DDX60L, CUEDC1, JDP2, PACSIN2, PRR13, NDUFS6, CXCR2, TOM1, CFLAR, TREM1, ZBTB7B, FBXO7, F11R, DNAJB11, TAGAP, SUMO3, BTG1, SLC12A9, CD55, P2RX1, TIPARP, C5AR2, LSM1, ATXN10, RERE, TMCC1, MBD6, RAP1B, ARRB2, ATP5IF1, COL9A3, HSPE1, DHX34, LRRC4, POLR2C, LIN37, TMBIM1, CHST15, NRBP1, ZFTRAF1, NFAM1, KLF2, TBKBP1, HNRNPU, DUT, MAP2K3, ZCCHC2, DERL1, N4BP1, PTPRE, MME, EEPD1, SNRPC, TNFRSF1A, PPIB, SHKBP1, PILRA, KANSL1, GNAI2, GPR183, RHOU, RPA1, ABTB1, DDX3X, CARS1, UBE2F, NR4A2, MAFF, USP4, EHD1, TOMM6, SERPINA1, SP110, PSMA4, COMMD1, SEC61G, ST6GALNAC2, FKBP5, NOTCH1, TWF2, DOCK5, SYK, ADAM19, SPOPL, USB1, CDK2AP1, LST1, NLRP12, ZNF646, MTMR3, RBX1, TPD52L2, DGLUCY, SELENOS, NECAP1, STXBP2, C3orf38, PDIA6, N4BP2L1, COPE, CASC3, FOXO4, HDAC5, TRIM14, ARAP3, YIPF3, MMP9, RTN3, ELL, MT-CO2, SELENOW, PABPC4, NFU1, CXorf65, ACOX1, CHI3L1, DAZAP2, ROPN1L, TSLIG3A, SCARF1, NSMCE3, ATXN1L, ASPRV1, TMEM184B, ZYX, CASP5, MAP3K3, H3-3B, UPP1, POLR1C, ATG2A, SEMA4D, GNB2, RGL4, PCF11, PSMB4, IMPA2, DYNLRB1, ALOX5, PHACTR1, CRISPLD2, DROSHA, PSENEN, G0S2, SOD2, MIDN, IRF1, SCAP, TMEM91, S100A10, RPL9, MAST3, ASAP1, ETS2, TMCC3, AMPD2, ARHGAP26, EIF1AX, MGAM, NATD1, CCNI, PHB1, ACSL1, TOR1AIP2, PITPNA, FBRS, DIP2B, GABARAPL1, DHRS9, GCH1, RUBCNL, ABHD5, PFKFB4, CASS4, B9D2, MT-ATP6, PINK1, FTH1, UBALD2, MED10, RASGRP4, UBE2H, TST, SLC25A44, FNDC3B, APBB1IP, S100A11, ITGB2, PLIN2, CNOT3, KCNK7, CPEB4, FPR2, NBPF9, CSAD, PSMC5, LAPTM5, NCF1, NFKBIZ, RILPL2, ZCCHC17, COL18A1, GBP2, PPP1R3B, H2AC20, PHC2, CHST11, SEC14L1, PSMC3, LRFN1, PGAP6, SGK1, CREB5, NEDD8, RELL1, PPP1R18, SF1, CRTC2, NCOA7, NDUFA6, TOMM22, IL1RAP, UROS, CBFA2T3, POLR3GL, BORCS8, RAB4A, INSIG1, TBCA, PRDX1, DDX39A, FOSL2, OSER1, TRIB1, NAMPT, PPFIA1, UFC1, CLEC10A, RBCK1, MT-CYB, EPHB1, SLCO3A1, DYNC1I2, PRKD2, NAP1L1, TMEM258, IDH3B, UPF1, TAGLN2, NDUFA5, ADGRE2, COMMD6, AKT1, TRAPPC4, PSMA6, TBXAS1, FAR2, NDUFB6, DEF8, STEAP4, RAB11FIP1, CFAP45, MRPL51, BRI3, ZER1, VTI1B, HSPA9, DGUOK, MAP3K2, MAEA, SMN2, CSF3R, SMCHD1, S100A9, MRPL36, BAZ1A, DOK3, PHOSPHO1, CHMP3, LRWD1, CREB1, ZNFX1, GNL2, MKNK1, PRDX6, DYSF, IMPDH1, ACTR6, DTX2, SIPA1L2, AKR1C3, STRAP, UBL4A, COL9A2, FCGRT, ATXN7, CXCR4, NIBAN1, KLHL21, LINGO3, DNAJC25, PDLIM7, SNU13, AHCTF1, EHBP1L1, HAUS4, FCAR, NDUFS3, ECE1, STX8, TOX4, FRG1, SRSF6, SSH2, COX5A, POLE3, SEC11C, WAS, THOC5, NPL, MYLIP, COX4I1, KDM5A, ARHGAP33, ALPK1, TOP3A, DCXR, PDCD5, SLC22A4, EGR3, HCAR3, SDF2, TOMM5, SUSD6, ST3GAL2, HNRNPL, RDH11, STK10, MXD3, RPGR, SLC44A2, NHSL2, PRMT2IP, RTCB, UQCRC1, IL1RN, CD1C, DYNLL2, TNFAIP2, CLEC4E, UBAP1, DNAJB6, ARPC5L, CCDC71L, PATL1, WDR45, HNRNPA3, YPEL3, THBD, SLC43A2, MRPL2, GCA, UCHL5, RGS2, MAN2A2, NFKBID, DBN1, ICAM2, ITGAX, ISCA1, MINDY1, IFITM3, IGF2R, HSP90AB1, ARG1, CREBBP, YWHAE, PDE4B, XPO6, HSP90AA1, ATXN1, BCKDK, MAP1LC3B, ARHGAP17, SUB1, PLAUR, MAGED2, DEDD2, APOL2, FOSB, VNN2, RALY, IFITM2, GTPBP1, LSM6, ARHGEF2, FUT7, ERGIC1, PIM2, IFI27L2, SAP25, CYTH2, GABARAP, LRCH4, NUP98, TIMM8B, PPP1R9B, ANP32A, PGD, ATF4, DBI, SPI1, VRK3, METAP2, PLEKHG3, TBC1D14, OTUD5, WWP2, SSR4, RIPK2, HCLS1, IL4R, NDUFA9, ELP5, STX11, ARHGEF11, ANKRD13D, H2BC18, MED25, NASP, MICAL2, ZNF281, POLE4, MSL1, CCDC32, PLAAT3, MTHFD2, ATOSB, SCLT1, NPIPA1, TESC, MLF2, MAPK13, TSEN34, MRPL24, IP6K1, GIMAP2, CCL3L3, TMEM126B, XPNPEP1, QTGAL, CAMK2G, MSRB1, MRFAP1, LCP2, TRIOBP, COPS6, PCBP2, JMJD1C, PRKACA, PI3, REC8, APOBR, TZMP1, GPR162, STOML2, HDAC7, TYK2, U2AF1, CDC34, LAT2, FAM156B, RNF24, TP53INP2, RELT, MBP, UIMC1, EPC1, MGRN1, PFDN2, TANGO2, DENND5A, CA4, STX3, ALOX5AP, STAT6, NUMB, UQCRFS1, MRPL52, SERPINB6, BORCS8-MEF2B, WIPI2, PANX2, PHF12, IFRD1, MKNK2, FOXO3, TRPC4AP, RAB5C, CPNE2, MT-ND4L, VAMP8, BCLAF1, PLIN3, GRB2, ADIPOR1, PPP4R1, COPS9, WLS, STARD10, VAV1, RAF1, MT-ND3, DAD1, CSRP1, EIF4A2, ZFAND2A, YBEY, SIRPB1, MANF, AFF1, SBNO2, TMEM256, S1PR4, TSC22D4, CABIN1, VPS37B, EGLN2, USF1, ASPH, PIK3CD, ATXN7L3, RAC2, PPCDC, HRH2, ARL2, SSH3, PSMB3, YPEL5, PREX1, IDH3A, ERF, KRT23, CEP63, TMEM107, EIF1, CDIPT, KDM6B, MLKL, DNTTIP1, GMIP, ATP5MC3, XCL2, GRAMD1C, FCGR3B, DAPK2, RPL36AL, MANSC1, GDI1, WDFY4, IL15, AP5B1, AGA, HAPSTR1, BTNL8, RNF138, TFEB, ARID5A, NUTF2, FUZ, CACYBP, CDK11A, LASP1, COA6, PEAK3, CCDC9, ABCA7, MOB3A, ATP5MJ, CLEC7A, PPP1R15A, VDAC2, RBM17, CNN2, FTL, MEX3C, MYADM, B4GALT5, IRS2, GAB2, SLC11A1, SULF2, STAT3, PDZD8, MYO1F, TBC1D1, RIN3, PSMA2, MT1X, VPS37C, HCAR2, RNF149, JMJD6, FPR1, JPT1, MT-ND6, TTC21A, CXCL8, PMAIP1, RCSD1, PYGL, GPR108, TRAPPC14, ARF1, CXCL1, COX7C, PKN2, HSPA6, NSFL1C, BASP1, ERV3-1, NDUFA7, NECAB2, CLK3, KREMEN1, CSF2RA, SHISA5, ATP5PD, CMIP, PRR14, SLC2A3, RRP12, CHCHD1, MT-CO3, ADAR, VAMP5, SIGLEC5, CCL4L2
Column: JCMM-25-8271-s002.xlsx-M1-key_module-Turquoise_module_genes
Caption: most of which were consistent with the above enrichment analyses results (Figure 3B, File **S3**)  File S3  Click here for additional data file

Genes (107): UBA6, RBM12B, PPP1R3D, CDK16, PARP4, RNF20, SLC25A28, IL16, TRAPPC11, SLFN11, RBM12, IDH1, CCT5, CRKL, COPG1, TNFSF14, INIP, FAM111A, BRD8, ARPC1A, RNF41, HSD17B4, HIF1AN, SFT2D1, ALAS1, PHF23, ARRDC3, YWHAG, PRDX3, COX15, SNX1, ZNF397, MED12, THRAP3, C3AR1, PDCD6, CHTOP, NBR1, MFAP1, SNAPIN, MCMBP, C6orf62, PDCD6IP, EMC2, DUSP18, VEZF1, FADD, RNF145, AHCYL1, NLRC4, CCR2, MR1, FGFR1OP2, VAMP2, PCMT1, EXOC1, CCDC28A, TIPE2, COPB2, RER1, CBX1, VPS35, MED18, PPID, KCNE3, ORMDL2, DCAF12, VPS41, VPS26C, CCDC47, RAB8B, YWHAE, CASP3, AZI2, DUSP2, UBE4A, JUND, LTAP1, ZNF217, RNF185, TVP23B, NIT1, EPS15, PHF1, RNF146, XIAP, STARD5, FLI1, PDK4, SLC40A1, WBP1L, SEPHS2, ATP6V1E1, EMD, MTPN, IWS1, RPN1, RNASEL, LPAR6, HARS2, AP3M1, TOP1, KRCC1, MAT2B, BICD2, CALML4, GIMAP4
Column: JCMM-25-8271-s002.xlsx-M2-key_module-Tan_module_genes
Caption: most of which were consistent with the above enrichment analyses results (Figure 3B, File **S3**)  File S3  Click here for additional data file

Genes (149): FASLG, SLC25A20, TCF12, CYTH1, SPN, DENND2D, ALAD, PREB, RETREG3, DUSP7, TIA1, ACLY, HERC1, COA3, ARCN1, AP2A2, CLK2, TEX261, RNF34, NMT1, CYB561D1, DELE1, CCDC71L, TAF1, ELMO2, ZNF780B, NCOR1, COG4, FAM78A, ABI3, PRPF6, INPP4A, CYTIP, LAIR1, CX3CR1, SLC27A3, NDUFS2, HNRNPF, EXOSC3, NME6, CMTR2, MYCBP2, NFE2L1, PNP, GIMAP8, DDX23, LIMD1, IDI1, LFNG, TMEM229B, PAGR1, SERTAD3, GIMAP1, SRSF1, AK2, CIAO1, SLC35A4, CTR9, BORCS6, CASP2, DYNLL1, MRPL18, PIM1, ZNF692, ALDH9A1, TRIM26, NFKBID, GIMAP7, SNAPC3, HIF1A, GPR68, TTC31, SMC1A, TIMMDC1, MRFAP1L1, USO1, FAM168B, RAB6A, BTN2A2, DCAF7, ARNT, BCL2A1, SEC24C, LTO1, KCNK7, FBXO33, NSUN5, GALNT6, TOB2, C14orf119, TUBB, TSPAN14, SART3, MTFR1L, MAPKAPK2, POLDIP3, TP53, UBE2Z, KLHDC3, PYGO2, UBAC2, TMED10, UTRN, B3GNT5, SLFN5, POLR1H, EFCAB14, ZNF740, CCR5, VKORC1, CBR1, TMEM35B, ETF1, SMUG1, NGRN, DAXX, PPCS, POLR1C, GIMAP6, STK38, FARSA, IVD, NEK9, OGDH, GIMAP5, HAGH, DCTN2, POP4, TMEM250, TTC9C, TM7SF3, PLPBP, CISH, CEP104, KEAP1, RINL, PCK2, CALHM2, RNF4, ING4, NUP210, ZNF561, HEXD, PSMA5, HAVCR2, MGAT2, HP1BP3, MRPL27, S1PR1
Column: JCMM-25-8271-s002.xlsx-M2-key_module-Magenta_module_genes
Caption: most of which were consistent with the above enrichment analyses results (Figure 3B, File **S3**)  File S3  Click here for additional data file

Paper: PMC8419186 (part 1 of 3)
